Paper: PMC9915673 (part 2 of 3)
Gene lists read by software from the paper's tables and supplementary files (Rummagene). Names were converted to human gene symbols, whatever the organism studied; row order is not kept.

Column: media-2.xlsx-TNO_6h_189_true-index; media-2.xlsx-TNO_6h_189_true-identifier
Caption: genes compared to the treatment of 20 nmol/L trametinib or shPTPN11 (Fig 2I and **Table S2**)
Genes (152): EVI2A, APLN, BMP2, ARHGAP22, IL1B, STEAP1, PTGIS, CXCL8, TMEM200A, SCG5, ARHGAP28, PIK3C2B, SPRY4, SERPINB2, FZD8, MYOCD, DLGAP1, ANK1, KCNK2, PPP2R2B, ADRA1D, KRTAP2-3, SSTR1, SIK1, GJB2, PRDM8, ADAMTS18, ITGA2, CDCP1, SERTM1, PTX3, DACT1, ATOH8, PHLDA1, GPR68, SECTM1, SPRY2, ANGPT2, TAGLN3, GRB14, PTPN22, DUSP6, NCOR2, PPM1H, SOX17, FABP4, SLC2A12, ADM, CCNA1, CHRM2, SLC14A1, PRRX1, STC1, ZNF608, SIGLEC15, COL17A1, TMEM119, CEP170, SEMA3A, WWTR1, PROC, EGLN3, FAM167A, ADTRP, FGFBP1, CHAC1, ADCY8, TGFB2, ACKR3, SLC12A8, TM4SF19, FILIP1L, AGTR1, RIPOR2, SAMD3, MGARP, ESM1, NLRP3, LRIG3, HPGD, SAMD11, DUSP5, KRT15, CFAP54, IFIT1, FRMD3, ABTB3, ZBTB7C, NTSR1, FAM13C, SOX9, EFNA1, RDH10, ZNF423, TMT1A, DNAH11, DOCK4, HAS2, EGR1, KCNJ2, ANTXR2, CXCL1, ITGA6, TLE4, TMEM158, IQCJ, RFX8, EDNRA, VEPH1, IL33, FOXQ1, GSTO2, TNFSF10, ANKHD1-EIF4EBP3, IL1A, EYA1, GUCY1A2, EPHA5, DDIT4L, BMPER, CITED4, TNFAIP3, RGS4, NT5E, PODXL, MSC, ANGPTL4, NPAS3, DDIT4, GDF5, EMP1, FLRT3, TM4SF18, MEOX1, GBP1, DCLK2, HMGA2, PDE5A, ABI3, SH3TC2, MARCHF1, PCDH9, SLC20A1, CDK17, HOXB2, DIO2, HHEX, RNF152, FAM180A, WNT7A, PLAT, PLXNA2

Column: media-2.xlsx-tram_6h_2032_true-index; media-2.xlsx-tram_6h_2032_true-identifier
Caption: genes compared to the treatment of 20 nmol/L trametinib or shPTPN11 (Fig 2I and **Table S2**)
Genes (1614): DCBLD2, RASA3, NRXN3, CMKLR2, TH, DEF6, AGRN, HES6, UNC13D, SCN3B, AHDC1, OLFML3, SYNPO2L, CD2AP, SOX5, BIK, TRIL, DAPK1, TMEM158, EPHA5, LMOD1, GREP1, NR4A1, BIVM, COL17A1, GABRB2, ENC1, F2RL1, SFRP1, KLF2, DPF3, ATP6V0D2, GYPC, DNAJC15, MAL, ARHGDIB, ABCG1, CYP26A1, KRT81, TM4SF1, FOXD1, RTN4R, AFAP1L2, RNF144B, CCDC102B, CXCL1, IRS2, RAB30, DEPP1, PKDCC, TLL1, PLAU, PAPPA, LTBP2, KRTAP1-5, CCDC88B, HCAR1, ANXA8L1, IRF2BP2, SNAP25, MAP1A, CMTM7, SERPINB7, ATF3, DBNDD1, GABRB1, GLIS2, KATNAL1, SSBP2, CNN2, GALNT5, PIK3CG, CLEC2D, COL4A4, FHIP1A, SYT17, CDH12, TTC39A, FCHSD1, PAG1, TMEM119, EPHB1, FABP3, ZFP36, TACR1, CAVIN2, DLX1, TNFRSF10A, GLCCI1, COL13A1, PDGFRA, SGTB, ZBED3, SEMA6B, PKP3, CCL20, MATN2, TIPE3, ALDH1A3, MAP3K7CL, KRTAP2-3, PLAAT3, DLC1, DNAI3, RHOB, KCNJ8, TRAF3IP2, C19orf33, CNTNAP3B, VEGFA, MRPS6, OGDHL, DKK2, PALM, RNF149, MERTK, TARS3, TNFSF18, ST8SIA1, AKAP5, MYZAP, LRRC8D, LRFN5, SLC41A2, ARHGEF28, RIPOR2, ITGA10, ITPRIP, TBX21, KIAA1671, FAM180A, CLEC2B, EDN2, ADGRG1, SVIL, GRAMD1B, GRIA1, LRATD1, PHF24, NFIL3, ZNF488, PHLDA3, SEC16B, TMEM204, PORCN, CDCP1, GIPR, SLC8A3, GSAP, POU3F2, DHRS9, ST8SIA4, DOP1B, CXCL5, MYL9, DNAJC22, PGM5, PTPRQ, MYCT1, DUSP26, GADD45B, ANKRD20A1, CACNG4, ST3GAL6, RIGI, OLIG2, LRRC34, C3orf80, VEGFC, AJUBA, RHOA, GPRC5B, TNFRSF10D, SH3KBP1, CASZ1, DUSP5, LURAP1L, CTH, NRP1, VWA5A, LSP1, TGFBR2, SDCCAG8, PLIN2, FZD7, UCP2, PRNP, OLFML2A, TACR3, TMC7, KIF17, TENT5C, NR2F2, LGR5, RAC2, SLC26A4, OTUB2, FOS, GPER1, PDGFB, PDE5A, C1orf115, DSCAM, STARD4, TIAM2, LRIG1, TENM4, H2AC19, GCOM1, RGCC, NID2, RFTN1, PHLDB2, AQP1, MLANA, NFE2L3, EGR1, CCIN, FGFBP1, SLCO1B3, LY75, NR2F1, MKX, CEP250, SEMA4B, ARHGEF10L, ICAM3, MYOM3, LGALSL, HOPX, CCDC40, SNED1, FMNL2, ZNF827, IKBKB, SYTL1, LIMA1, LRRC7, ORMDL3, DAPK3, PAX7, PALMD, SPTAN1, HCRTR2, GABRQ, CGNL1, CEBPD, PLEKHA7, GFRA2, KCNK6, PPP1R14A, WNT5A, AHRR, GDNF, PALD1, ZNF559-ZNF177, PTX3, ARHGEF17, HIC1, MXRA8, RASL11A, C11orf87, TM6SF1, TMEM35A, SHB, IL27RA, TMEM178B, PTGER1, CSRP3, SOX9, LRRFIP1, CXXC5, LPAR1, TG, AP3M2, RASGEF1B, HBEGF, HOXB8, TOP1, NXNL2, PKIB, THRB, DOCK3, SMAD6, IFI44, WWTR1, NREP, PAX9, MFAP5, AQP3, HAS1, CALB2, GLI1, TRNP1, GOLGA8T, LUZP2, LCT, SYNGR3, NRG2, ANXA3, RNF44, CLDN4, WNT2B, DUS4L, GJB3, TLE3, SH3RF2, SDC4, PRR35, ZFP36L2, UGDH, KCNJ2, ADAMTS16, TOR4A, HS3ST3A1, TRPA1, ELN, LOC102723475, ZNF217, GALNT4, HS3ST1, S1PR1, LGR4, DGKH, CFAP54, SPATA31H1, IL32, LMO2, AMZ1, KCNAB1, SFN, BAMBI, TSC22D2, GFRA1, ADPRHL1, TSHZ1, NRIP1, RBM47, IL7R, GPR35, STON1, EN1, DENND2C, KLF9, TAGLN3, CCDC85A, GREM1, KCNE3, KLF3, NPAS2, TRMT9B, MMP14, THBS1, ZHX2, RASGRF2, EGR2, XKR5, CA8, RFLNB, TBX3, OLFML2B, MSC, TMEM100, ANKRD33B, TGM1, KLHL13, ANK1, AMPD3, CORO1C, MLPH, PLK2, DCLK2, LRRC32, IL1A, SMOC1, SYNPO, PMEPA1, TNS4, TMOD1, DIO2, DCDC2, OXTR, ABCB1, RASA4, SP8, FAM124B, PPARGC1B, ADAP1, BCL9L, MAP3K5, TMCC1, TFB1M, CLCF1, PLPPR4, SIAH3, MTMR7, SPINK6, ADAMTS1, PIM1, LOC728392, SPRED3, PCNX1, SHISA3, DYSF, MTUS2, SLC29A2, ADAM12, MAB21L1, ADGRG6, TNFRSF1B, PRSS35, EDNRA, SIPA1L3, SECTM1, FGD4, TRAK1, NTSR1, KAZN, NFE2, FLT1, NRG1, SEMA7A, GPR37, CITED2, CSDC2, ENOX1, TGM4, TLR4, PLEKHF1, ACOX2, PTPRH, TUNAR, KRT15, DGKA, GPRIN2, CLEC4M, KCNMB4, GBP2, TLR2, SBK2, ZFYVE28, EPO, TMEM217, TANC1, CSPG4, MMP24, GABRA2, ARL4D, CSF2, SRF, RDH10, SLC18A2, MC4R, SYT1, NDST1, ESM1, RXFP1, ACHE, HSBP1L1, PCED1B, ZNF385A, ENTREP1, DSC2, CNNM2, AREG, EPSTI1, RASD2, JAZF1, ODAD2, CCDC85C, DDIT4L, RXFP3, PTPRR, LHX9, NACAD, PHACTR1, CHRNA9, SLC27A2, PTPN12, KCNJ15, NPNT, APLN, ANGPTL4, KCNC4, IL12A, HERC4, PARD6B, HEY1, CACNA2D4, STK17A, TNFRSF11B, ITGB3, RUNX2, MEOX1, PGRMC2, PAPLN, MDFI, KRT80, DNAH11, TGFB2, CRYBA2, TLE1, SLC22A23, FMN1, TMEM40, FOSL2, NBPF8, DPY19L3, ARID3B, SEMA3E, SLC16A14, KIAA0040, BTBD8, C1orf116, ERAP2, ASB9, MGARP, PROX1, DOCK4, LRRC2, SIGLEC15, BDKRB1, FOXG1, UBL3, FMNL3, KLF13, OCLN, BHLHE40, DIPK2A, DSEL, ALDH3B1, WNK4, ACTG1, ANTXR2, HES1, GUCY1A2, CRISPLD2, C3orf52, TNS1, KRT85, NHERF2, TLCD4, LINGO1, SLC14A1, CASP1, A4GALT, MTSS2, UNC5C, REV3L, RIMS4, BMF, RHOU, PNOC, RTKN2, CGB3, SGIP1, NTN4, SNTB1, EML5, NUDT6, SEMA3A, SLC43A3, MARCHF3, KRT75, SYBU, GBP5, KCNQ3, FAM184B, KRT16, ACVR1C, CCL2, SPRED2, OSBPL9, PLLP, RNF152, CHRD, IFNLR1, UPK1B, ZMIZ1, RXRA, HDAC5, CLDN14, CASS4, VAV1, ZBTB7C, MAP3K9, TUBB3, ESX1, AFP, SASH1, HGF, IL7, LRRN4CL, NPPB, SHANK2, MID1, CGN, ELFN2, GSE1, STAMBPL1, TRPC4, MEIOB, ACTC1, TFAP4, KCNJ5, ZNF469, LDLRAP1, AP1S3, RABGEF1, USP2, IGFL4, IGSF10, CCBE1, RAB3B, SMIM29, AFF3, RAB27B, ELFN1, NGEF, SOX17, GPAT3, ST6GAL1, COX6B2, TUBB2A, NCOR2, ZFP69B, WNT7A, EIF5A2, GSTO2, FOXA2, EFNA5, PAX8, LMNTD1, CDH18, XAF1, PLXDC2, GABRE, BAIAP2, ZYX, ADAMTS5, ADGRB3, CXXC4, LIAT1, KLF8, LBH, QTGAL, ROS1, SLC35F1, EEIG2, SH2B3, PRAG1, RGS4, CAMKK1, MCTP1, ATP8B2, GNG2, SLC35F2, WNT2, DDX60L, ID2, ANKRD16, STBD1, ASB5, DAW1, AMOTL1, KCNF1, RIMBP3, ZBTB38, CUBN, ADCYAP1, FAM117B, ZBTB46, HIP1, TRIM6, MMP28, RHEBL1, TENM2, FOLR3, COQ8A, INSYN2B, CYTH3, ILDR2, FHDC1, GNAI1, DIO3, SLC1A1, CGB8, CCN4, CHST2, ITGA7, AMIGO2, NLRP10, GRM1, FGF20, NTF3, PNMA1, ALPP, CDCA4, TRIB1, KCNH5, EPHA4, SLC67A1, DENND3, FANK1, MCF2, CABP7, ARL4A, BBC3, NKX2-2, SLC9A7, SERPINE1, TP53INP2, UGT1A1, TMEFF1, HTR1F, PDZRN3, HIF1A, STEAP1B, MIDN, SLC9A3, SMOX, GLDC, CD82, PHLDA1, EFNA1, CD248, CASP8, CNR1, ELMOD1, ANOS1, OPHN1, CACNG7, CSMD3, SAMD9, NR3C2, TBC1D23, PRDM1, MYB, BCORL1, ARL8A, UNC5CL, ZIC1, IRF2BPL, LOC102723996, MYH15, PER2, POU2F2, SSUH2, ATP2B1, IER3, SPINT2, NR4A3, GKAP1, IL31RA, DLGAP1, DAGLB, SACK1B, DR1, HEG1, YWHAH, FLNB, HR, CTHRC1, HBA1, SLC2A3, PTGIS, BTN3A1, BMP5, METRNL, MYEOV, ATP12A, GAB2, GCNT1, STEAP2, TGM2, PRR5L, PCDH18, NEK11, LIF, REEP1, C1orf198, GPRIN3, HPGD, TNIP1, BOK, FLNC, DUSP6, LAT, ABCA10, SLITRK3, KRT6A, CGB7, DHX32, KANK4, BMP2, CHST3, TNIK, ARHGAP17, ADAMTSL5, CAMK2D, CDK15, EDARADD, ARL4C, PDE3A, FRMD3, MEGF10, SELPLG, TENM3, LZTS3, SRSF12, DUSP16, MARCHF1, PHC2, TRAF1, EVI2A, SDC2, GSDMB, LAMA5, NLRC5, PAWR, DAB2, TLR1, WDR1, RFX8, CNIH3, ADAMTS14, HHEX, ITGAX, MFSD6, AK5, MCL1, BCL3, GRHL3, SAMD13, MOK, RASSF7, EPHA3, DUSP1, EGFR, FBLN2, ATP2B4, TOM1L2, SYT10, KCNK15, IL22RA1, CLMN, HES2, HS3ST5, DRAXIN, ARHGAP6, MS4A7, FBXO46, RETREG1, TSPAN2, FRY, ARHGAP31, VRK2, CFL2, SERPINB2, ARHGAP22, CPED1, DLG3, SMIM32, ZNF485, SEMA3C, DIRAS1, DOCK8, NNMT, KCNQ5, PTPN22, SEMA3B, GABRA4, TRIB2, EVA1C, KDR, TUFT1, SPRY2, NTM, MYO10, CXCL2, ANO2, SPRY4, ARHGAP20, TM4SF18, NIPAL3, FEZ2, TSPAN18, AKAP19, RPGR, CNTNAP3, INAVA, KRT17, GPR78, CSRP2, SAPCD1, FNDC5, PWWP3B, GDF15, DSP, SPRED1, B3GALT5, MACF1, CNTNAP3C, DCSTAMP, AMOTL2, FIBIN, SULT1E1, MCU, ETV4, ABCA13, ADRA2A, SERTAD2, PCDH1, CXCL6, PIEZO2, TNFAIP1, FOXO6, DNAJB2, ABTB2, PRRX1, NRROS, MAP4K4, FOXQ1, PTGER3, MAN1C1, IRF2, SOX13, ATG16L2, MALT1, TNFSF15, PLXNA4, TOX2, CEMIP, ERBB3, DMRTA1, IL1B, ATOH8, GULP1, RALGPS2, TBC1D3D, ZFHX4, NKX2-1, ATL1, TINAGL1, RGS17, GFPT2, CDA, STC1, LMCD1, IRX3, DIPK1A, RHPN2, ATP10A, RRAD, TMEM51, SUCNR1, PLAT, NT5E, PLCH2, TNFAIP3, SLC20A2, IGFBP1, ZNF281, SUN3, ACTG2, PCBP3, ARHGAP18, ETV1, FAM43B, IL4R, TNFSF4, HOXD1, TNFRSF9, TMEM200A, SERPINB5, BMP1, MCTP2, VASN, TBC1D3L, MAFA, TENT5A, GDF5, SLC45A3, PPP2R5B, GRHL1, CDC14A, JUND, NT5DC3, PPP2R2B, INPPL1, SGK1, HOXB4, PRUNE2, SLC44A1, PRLR, LRRC20, PDE4D, CRABP2, KIAA0513, PDE4B, E2F7, PRCD, TGFB1I1, WNT6, ZNF503, SCN2A, ZNF792, CCND1, PROSER2, VEPH1, JUNB, CYTH4, SEMA3F, SSH1, PPP1R12A, GPR68, DVL1, PDE9A, SPNS2, NPPC, GPC1, TSC22D3, MOSMO, RIC1, TBC1D2, TRIM36, TARBP1, CDK17, SCG2, TNFAIP6, CCN5, SAMD11, SYNPO2, FOXF1, CEP170, RASAL2, OAS1, CLDN1, NOS1, IQCN, ERBIN, EEF1A2, APBB1IP, PLEKHA2, CALB1, PTGER2, KCTD16, TENT5B, TNFRSF14, VTCN1, ABTB3, MUSK, KCNA3, RARG, MFSD2A, CHST1, SLC12A8, EXPH5, GRIK2, HES4, NOG, NMU, FJX1, HRCT1, PPP2R2C, NLRP3, BCO2, STK32A, FLG, MPP7, LYST, TGFB3, DNMBP, IGSF9B, GPSM3, HLF, CXCL3, COL27A1, SGCG, LIMS2, HIVEP3, GLIPR2, MMP16, ATP1B1, MVB12B, SBSPON, AP1M2, WNT11, SERTM1, SHISAL1, FRMPD3, DRAM1, FAT4, CYP2B6, MSX1, PLD1, PLEKHO1, CFTR, SYNC, ANGPT1, HOXB2, ERG, PDLIM2, CPA4, GREM2, FZD8, CREG2, PRDM8, PLCE1, IL11, ADTRP, PRELID3A, GPRC5A, CD36, C1GALT1, WT1, C3AR1, SAXO3, IL18R1, TBC1D8, TMEM244, STXBP6, HSPB8, CD70, RIPOR1, BCL2A1, SYNE3, TIMP3, UBALD2, PLPP1, CD24, HSPB3, TNFRSF19, MRAS, KIAA1958, ARSI, LZTS1, CAVIN4, CNN1, NEURL1, LRRC17, SKAP1, NCF2, IFFO2, PROC, GRB14, CYP1B1, MPP4, CD163L1, SHC4, IL18, WNT10A, GRIP1, MS4A12, MTURN, STPG1, MRTFA, HMGA2, ANKRD1, MISP, SWAP70, STX1A, FBXL2, MYO16, ASXL3, IRF5, RCAN3, PDGFA, SCIN, CHRM2, DRGX, RUSC2, CHRNA6, OLR1, PALLD, NAV2, ARHGAP28, PDP2, SDK1, NTF4, LFNG, RIPK2, B4GALT6, ERRFI1, NFASC, AMN1, HOXC6, TMEM87B, DRP2, MARVELD2, GCNT3, KRT34, ZCCHC24, ABLIM1, CYB5R2, NPEPPS, ADAM19, PINK1, MT2A, SACK1C, CD1D, FMN2, MAFF, PLXND1, DES, MATCAP2, ST6GAL2, DLG1, CFAP91, SATB2, PRKCE, C11orf96, HAS2, FOXN3, ITGA6, KRT86, F11R, ITGA2, SLAMF7, KCNK2, RAB11FIP1, MBP, SLC20A1, RTP3, PIP4K2A, PCDH9, HSD17B2, TAFA2, NET1, PARP8, TPD52, PDZK1, TMCC3, ALCAM, CFLAR, TAMALIN, PKIA, MAML2, FOSL1, L3MBTL3, YAP1, TMEM156, SLC17A5, EDA2R, DACT1, MN1, PDE11A, DIXDC1, HHIP, OXSR1, PLAUR, ZNF668, EPS8L2, HS3ST6, FRMD4A, ELOVL7, MYPN, SAMD3, FSTL3, CHST15, PPM1H, LOC124904411, RNF150, NKX2-5, REP15, ETV5, CCDC190, ELAVL2, DGKI, MAPT, NECTIN3, EMP3, BMPER, DOC2B, KRT5, GAP43, TANC2, AOAH, CAVIN1, CREB3L1, FA2H, CASP4, ZNF467, GBP3, SLCO4A1, FGF7, STEAP1, MAB21L3, VSIR, SLC30A4, FILIP1, MSTN, SNX21, HOXB3, HTR7, PAX6, PDE7B, CYSLTR2, TBX2, PLK3, NANOS1, STARD5, SH3TC1, PRMT8, MRGPRF, RP1, MIEF2, PRPS1, PKP2, KCNS1, IL6R, PPP1R3G, RUNDC3B, EPS15, LAYN, RIBC2, TRIO, SOCS1, NXN, ARHGEF39, TES, SERTAD3, ADAMTSL4, SERPINB9, ARID5B, LRRC8C, PITPNM3, ST6GALNAC5, ADRA1D, NHSL3, FILIP1L, CXCL8, EPPK1, TPBG, ALX4, PDLIM7, ANKRD13A, ADM, PCSK9, LRRC15, SLC7A5, HKDC1, ELOVL3, CCKAR, ZNF618, NGF, GLIS3, TCP11L1, HSPB1, OSBP2, SSC4D, L1CAM, RGS2, MSI1, STK17B, ZNF608, FAM20C, JCAD, OSR1, AGTR1, ADAM33, PLCB4, LOXL4, SRPK3, RGMB, ATOSB, ATP10D, ALS2CL, ZBTB7B, ARTN, TOX3, TFAP2A, ABHD17C, DUSP4, GDF6, EZR, FAM131B, FABP4, LIMD2, B4GALT1, HMCN1, SOSTDC1, SERTAD4, SCG5, TMEM171, COL4A1, PGM2L1, FGFRL1, KRT8, CALHM5, HIVEP1, LIN7A, NXPH3, IFI44L, XIRP1, CD55, LACC1, SIPA1L1, PCDH17, ITPKB, PRICKLE2, SH2D1B, PXDC1, PITPNC1, MEST, TRPV4, HRK, ZBED2, MCAM, LPAR5, FUT8, MAMDC2, HTR2A, HSPG2, TBC1D2B, EHD2, MAP1B, TCTA, FLVCR2, ODAPH, MAML3, PIK3C2B, SLITRK4, GPR3, TMEM184A, SLC7A11, KLF4, FADS3, CKB, ALPG, C5orf46, MICALL1, LYPD6, MYOCD, CRYBG2, STX11, GLRX, EMP1, TFAP2B, PDLIM1, MLKL, PDP1, FAM227A, FEZF2, CCN2, LRIG3, RNF144A, RAPGEF3, SIM2, TRPV2, CFD, KCNC1, DZIP1L, JARID2, DNAJC6, CACNA1H, SLC16A12, TICAM2, ELF3, FOXS1, SPRY1, CCL7, RBMS2, CDH6, OTOGL, TMEM108, PRKCH, IRAK2, TLE4, GBP4, RAD18, LAMB1, FERMT2, ACTBL2, MGAT4A, FHOD3, PLEKHG3, MEX3B, SLC22A5, ELK3, HSPA2, KCNE4, LPXN, SHROOM4, NUDT18, MAP2, FRAS1, GJD2, FLI1, PPM1N, SLC35E4, ANGPT2, ABCC9, GSC, NDP, MTCL1, PCDH7, FNBP1, EHD3, B3GNT7, MAP2K3, IGF2BP3, GNG11, WDFY2, PLXNC1, ARHGEF37, EDN1, P2RX5, GOPC, PPP3CC, PTPRB, EPHA7, PRR5, ABCG2, LPAR3, ARL15, TUBB2B, TAGLN, CACNA1A, PIK3AP1, RAI14, CORO2B, EPHX4, MEF2C, IL15, ARPP21, SMIM3, PGPEP1, ZEB1, EVA1A, CACNA2D3, CITED4, SLC5A3, SHROOM2, BTG2, ADAMTSL1, FST, EGLN3, NYAP1, DLGAP4, LPIN2, GBE1, ARHGAP24, AMT, LY6K, TMEM154, KIF21B, KRT14, DUSP8, SCN9A, KSR2, LTF, NAV3, IQCJ, IL17RD, GRAMD1C, GLS, RUNX1T1, SLC7A14, AOPEP, TUBA4A, KCNK1, GLIPR1, SOX2, OTUD1, CGB5, COL25A1, MITF, PGF, RAB32, DHRS3, PLCL1, ADGRL2, CYP4V2, KIAA1549L, C2CD4C, PLCXD2, BLID, STK38L, SNAPC1, SLN, GBP1, IGFL2, FAM43A, SPATS2, FGF5, LAMA3, SH3RF1, SH3TC2, ETV6, DSG3, PYCARD, AVPI1, TMEM200C, RAPH1, CLDN11, FGF1, DSC3, MYO5B, MAP2K6, RECK, ANXA8, MAFB, BDNF, PI16, PKIG, RAET1L, NHSL1, ARID5A, DTX4, PTGER4, ETS2, MOXD1, ACKR3

Column: media-1.xlsx-MEK_dependent_genes-Pratilas_et_al_PNAS_2009
Caption: genes (excluding KIR3DL2, which was not detected via RNAseq), are included in the analysis (**Table S1**)
Genes (50): TNC, PPAT, ARID5A, CXCL8, DDX21, PPAN, PHLDA2, PYCR3, RRS1, POLR3G, SPRED2, MAFF, SEMA6A, TNFRSF12A, PLK3, POLR1G, GPR3, ETV4, IER3, DUSP4, SLC1A5, SPRY4, FOS, SH2B3, ELOVL6, SPRY2, MYC, GNL3, WDR3, GTPBP4, BRIX1, SLC4A7, CHSY1, MAP2K3, GEMIN4, HYDIN, YRDC, HMGA2, LIF, ETV1, POLR1C, CCND1, ETV5, DUSP6, EGR1, B4GALT6, NOP16, KIR3DL2, BYSL, FOSL1

Column: media-1.xlsx-MEK_dependent_genes-Unnamed_2
Caption: genes (excluding KIR3DL2, which was not detected via RNAseq), are included in the analysis (**Table S1**)
Genes (52): MAP2K3, GPR3, POLR1C, DUSP6, WDR3, STON1-GTF2A1L, MYC, ETV5, B4GALT6, ARID5A, POLR1G, RRS1, TNFRSF12A, ELOVL6, IER3, PPAT, ETV1, GEMIN4, MAFF, GTPBP4, SPRY2, HMGA2, FOSL1, SLC1A5, SPRY4, ETV4, EGR1, BRIX1, SH2B3, PPAN, TNC, NOP16, CXCL8, PLK3, SEMA6A, TSR1, PHLDA2, DUSP4, YRDC, FOS, SLC4A7, GNL3, DDX21, PYCR3, SPRED2, LIF, HYDIN, CCND1, KIR3DL2, BYSL, CHSY1, POLR3G

Column: media-1.xlsx-TNO_tram-index; media-1.xlsx-TNO_tram-index_1; media-1.xlsx-TNO_tram-index_2; media-1.xlsx-TNO_tram-index_3; media-1.xlsx-shPTPN11-index
Caption: genes (excluding KIR3DL2, which was not detected via RNAseq), are included in the analysis (**Table S1**)
Genes (51): TNFRSF12A, CHSY1, SPRED2, RRS1, ETV5, NOP16, YRDC, LIF, GTPBP4, HYDIN, EGR1, BRIX1, SEMA6A, GEMIN4, PLK3, PPAN, DUSP4, IER3, CCND1, FOS, DUSP6, PPAT, GNL3, POLR1C, POLR1G, PHLDA2, SH2B3, SPRY4, MYC, SPRY2, FOSL1, DDX21, TSR1, POLR3G, GPR3, HMGA2, SLC1A5, ETV1, WDR3, ELOVL6, SLC4A7, ARID5A, B4GALT6, BYSL, STON1-GTF2A1L, MAFF, TNC, MAP2K3, PYCR3, CXCL8, ETV4

Column: media-3.csv--combo_only
Caption: the combination (1444 genes) were differentially expressed in the individual treatments (Fig 6A and **Table S3**)
Genes (831): LRP2, SESN2, ANKRD36C, CEP57L1, P2RX4, IL18, AMTN, PCDHB4, CDH20, TM6SF1, CFB, EPHA3, TBXAS1, GRIA4, PGAM2, FKBP14, JPH4, FRK, NRIP3, NETO2, PPP1R3B, TMC6, TNFSF15, FOXC2, RASA2, ESRRG, RAB19, ME1, TMEM178B, SERPINB1, SERPINI1, LEFTY1, TSPAN11, FLT4, SHROOM3, ETS1, SPTB, SCUBE1, SERPINF1, SLC29A1, RADIL, IMMP2L, CHAC2, SYTL1, NIPSNAP1, TAMALIN, GBX2, ATP8B1, VAV3, EPS8L1, ERLIN1, PAX8, FOXO1, FAM110B, KIRREL3, SGCG, ANKRD13A, NCAPH2, KCNJ8, ADCY1, TMEM237, ISG15, MFSD1, PRKAR2B, DLX4, KIF21B, PCDHGB1, FAM117B, TBC1D8B, AP1S2, HMOX1, CCDC50, MT-ND5, ADAMTSL4, DNMT1, KRT16, DOCK11, RARG, GPC6, ULK1, CFAP20DC, MFAP4, ICAM5, MYO19, ARHGDIB, PCDHGA4, DKK2, BRINP2, CLTCL1, C2orf72, KRT18, SATB1, LHPP, PCDHA2, ANXA4, PLD1, G0S2, AFG2A, CCSAP, SMPDL3B, CAV1, NUP85, MTHFD1, GRAMD2B, FKBP7, METTL4, TNFSF11, MACC1, WWC1, CCDC89, NFATC2IP, SNRPB, ANKRD18B, NPIPA7, CHRNB1, TJP3, MT-ATP8, PROS1, PRDM6, FBXO2, MT-ND6, ACE, MRAS, FBXO6, HMCN1, JARID2, GPT2, FBXO48, TMEM217, TOR4A, CADM1, FGL2, GJC1, DSE, PCDHB10, ISL1, CAVIN2, ARSD, PNP, IFIH1, GPRIN1, IFT43, CFAP91, WNT5B, LARGE2, TOE1, NF2, SCN3B, KCNT2, SYT8, TNFRSF19, STMN2, SOAT1, PABIR2, ZNF471, ANKRD20A1, GFRA3, DDX39A, BLTP3A, MRC2, DBNDD1, PKP2, FAT4, NCOA7, NUP50, SACK1B, PIK3C2B, AFAP1L2, HTRA1, TRO, SCN9A, SLC7A5, PCDHB7, WNT10A, ACYP2, ARMH4, SLIT3, SACK1H, IGSF10, PCDHGB6, LIN54, GRIK3, ANKRD36B, IDO1, EID2B, ACP7, ZIC1, KLHL14, SLC9A9, CARD16, SEC16B, BCAM, CTSO, BTG2, RCN1, CIMAP1B, CLSTN3, IRF4, DOK6, LIPE, KLF8, IL15RA, MAGED2, PRR18, ZYG11A, TUBA1C, CHMP4C, PIK3CG, GABARAPL1, DTX4, MAP3K8, ROGDI, JAK3, TES, LEAP2, GHR, GABPB1, B4GALT6, CD36, ST8SIA4, POLR3K, IL1R1, TXNIP, GPRIN3, ZNF473, TLNRD1, ITPKC, BMP1, ZNF425, PDGFRL, ULBP1, HLA-DOA, SYCE2, SPX, FMO5, CEP72, SEPTIN6, STON1-GTF2A1L, LIPA, KIF1A, CHST4, UHRF2, HKDC1, PDSS1, PHF7, FSCN2, PHIP, ROBO1, DNAJC12, JAKMIP2, TSC22D3, ARID3B, XKR5, LRRC20, GLIS2, LSR, SLC7A7, RGL1, WDR72, HEATR5A, LCA5L, FAM124A, SAAL1, DHRS9, PRMT8, C2orf81, ANKRD37, MKNK2, MRGPRF, FJX1, CACNA2D2, ZSWIM5, COL16A1, MMP2, SLC4A11, CLSTN2, CYGB, GLYATL2, SERPINA3, DNAH12, EPHX1, PPM1L, SERTM1, RIMBP2, KATNAL1, YIPF2, ST3GAL6, ERI1, PEAR1, SYNGR2, MME, UPK1B, ITGB8, ST8SIA2, CCT6B, S1PR2, PCDHB9, PTPRO, UBE2L6, TIPE1, RAB38, SNORC, CACNA2D3, NUP205, SIX2, SMPD1, HNMT, SLC35G2, RPL39L, MITF, PDLIM1, EML1, CGB3, LRMDA, KCNN3, DNASE2, PTK2B, ANK2, A1BG, L3MBTL4, CPA4, TMEM178A, BTN3A1, CXCL16, PLA2G4C, TRPC4, RINL, PAX7, SEMA4G, SEPTIN4, IL1RAP, ILDR2, ELAPOR1, CDKN2D, SANBR, MAP3K20, C5AR1, KRT81, ADCK1, TMEM45A, ADSS1, RBP1, NEFL, SLCO1B3, SCARA3, TCHH, KCNK6, POSTN, APOBEC3G, EBF1, YPEL2, PCDHB14, SP6, IL20RB, OLFML2A, TRAF2, RASGRF1, SLC44A3, NSMCE4A, CALCRL, PTPN13, CCDC14, DCLK1, SPRY3, DENND3, ARSG, ANKRD24, SERPINA9, P2RX6, PALM3, GPR78, ADGRA2, PLAAT3, SV2B, CSRNP3, SH2D5, DMRT1, GNG7, NPY4R, MFSD6, PGF, IL24, SOX4, ZNF610, TSPAN2, PCDHB12, ABHD4, P3H4, TNFAIP2, SPARC, TYRO3, PBLD, CHST15, TRANK1, RASSF6, GRM1, EPB41L3, PLD3, SSTR2, DRAXIN, LPCAT3, DEPTOR, HSPA14, C1QL4, NREP, SERPINB4, SERPINB3, AKR1C1, ARID5B, ASPA, DNAJC6, DRC11, ROS1, KLF9, SLC2A5, CRYBG1, RHEBL1, AFAP1L1, LYRM9, HS3ST3A1, GLYATL1, TAS2R30, NUDT17, SMIM34, SFRP1, PREX1, IGF1, CENPX, RPA2, PCDHB11, HAUS5, GAA, NPB, EYA4, AKNA, ADTRP, NXPH4, FUCA1, THEM6, COPZ2, RGS16, TDP1, COXFA4L2, AQP3, NRG4, KCNK15, PIEZO2, ANKRD7, FABP5, NYNRIN, PCDHB3, SH3BP5, LRP1B, ROR2, NFE2, NAP1L3, MED30, VSIR, EPB41L4B, COLEC12, WT1, GXYLT2, THAP8, PRR5, MBNL2, NT5DC3, NKAIN3, IFITM10, SLC41A2, KCNJ3, THAP10, FTL, SVIP, PLIN4, CYP2A6, EDIL3, EPSTI1, PCDHGB2, SLC29A3, LAMA2, TSHR, MAMLD1, JPH2, ARHGAP9, SQSTM1, SLC7A11, C1QTNF1, IRF9, IGF1R, GPC1, PID1, ERFE, KCNN1, IFI35, KCTD9, TRIB3, COMP, ZMYM1, TACC1, BACH2, TDRD12, ST6GALNAC5, APOL2, BTG3, CCPG1, PAXIP1, HAP1, VMAC, PCDHB15, ATP8A1, MT2A, ABL2, CENPS, AMZ1, MGAT4C, AKAP6, DUSP15, KREMEN2, DUS4L-BCAP29, PARP14, RANGAP1, PBXIP1, HOXB4, TRIM16, ACYP1, NOTCH2NLB, PRKG2, GPD2, GPR55, BICDL1, ENPP5, OLR1, TMEM171, RNF103-CHMP3, TRAPPC6A, FTH1, DTYMK, TAF5, ANKRD9, BHLHE40, GFRA2, NT5C3A, COL9A2, CACNA1H, OLFM3, C11orf71, RGPD1, CRIM1, PSAT1, MFSD2A, CEP97, GLIPR2, SMTN, IFITM3, CMC2, ARHGAP4, F11R, CCL5, PIK3AP1, NKX2-4, PLK2, RHBDL3, NCKAP5, COL11A1, RUNDC3A, ADGRF1, RAPGEF5, TMEM201, C4A, TNFRSF11A, SPOCK2, AKR1C3, MTHFR, WRAP53, SIX5, GABBR2, ACAP1, ATP9A, SLC8A2, HRK, WNT2, PPP1R3C, PPP1R3G, DYNC2I2, SCG3, ST6GALNAC1, POLD1, SELL, NUDT1, CPLX1, RNF125, SREBF1, SLC6A17, PCDHB16, PIERCE2, TLCD2, RRAD, B3GNT9, STAT3, TMEM86A, FGF11, UBD, MR1, PCDHB8, SEL1L3, PCNT, SLC25A10, SULT1A4, SNRNP48, SIDT2, SLC13A5, CARMIL3, RIMS3, LMNTD1, CKMT1B, TFAP2B, MYLK2, NATD1, UAP1, PRKCG, CD24, ABCG1, TAGLN, MANBA, POU5F2, ARHGAP29, MKX, SLCO5A1, EPGN, DDO, CACNG6, ACRV1, TFDP1, TMEM139, TOM1, EMID1, CBS, FBLN2, TBC1D19, CLMN, CYP2E1, GARIN5A, STAMBPL1, FADS3, DHX58, ITGB6, EFNA1, CAPS, FMOD, XKR7, AGPAT5, ZFYVE1, KDM5B, PALM, IQSEC2, APOL3, PDK4, NEBL, FOXB1, KLHL4, LRATD2, PPIF, ASXL3, GSE1, PPAT, CD226, SCN2B, SLIT2, LY75, HAPLN1, N4BP3, CDX2, ASNS, MCC, HACD4, FAM86B1, RNF43, CYTL1, CEBPB, SLC25A23, FLI1, TENM2, CNTROB, ZNF554, SH3BGR, TSPAN8, HES5, TJP2, SMYD4, GAS2, KRT8, GSTCD, RAD51C, ARL6IP6, HERPUD1, TUBB4B, DMD, RHOU, ZHX2, CRB2, SFR1, C12orf75, MMP28, TP53INP1, CTH, NIF3L1, PDXP, ITGA9, TNFRSF9, IFITM2, HOXD1, CD74, CENPV, PAPPA2, SH2D3A, SIRT4, ABCA8, ABHD3, SLC8A3, ARRDC4, EPHX2, ZNF396, NME5, POLR1G, JPH1, IQGAP2, NOG, PPIC, SLC18B1, ATP1B1, PKN3, CLEC12B, SDC2, DDIT3, C11orf68, YPEL5, SPAG4, PLA2G6, DHCR7, FGD6, WNT16, CGB5, PSMB10, EED, CYB5D2, BBOF1, STARD13, PLEKHH1, IL6ST, NGEF, RELT, CASP1, SMC1A, MYO7A, MTCL2, MAMDC2, TVP23C-CDRT4, STON1, SPATA13, WSCD1, FANCE, SEPTIN3, SMIM10L2B, ARHGEF3, SPRY1, FAM8A1, GDF6, NRG1, TCN2, CALHM5, PODNL1, TMEM200B, LAMP3, RGS9, SERPINH1, JMY, H1-6, CLEC4G, FCER2, STK38L, LGALS3BP, AGAP2, PI16, TAGLN3, LRRC61, DOK3, MAP2, SYT9, PRSS16, FOS, PARP10, PLCD3, MUC1, CLEC2B, BRME1, TSPOAP1, ALCAM, PDZD2, ZCCHC24, BOC, PCDHGB3, PTGER4, RGS5, DCLK3, PITX2, KIAA1671, NRXN3, FAM24B, CTPS1, DDX11, BBC3, WDR90, GCNT1, MYH14, CERS4, DHFR, CXCL2, CABP7, WDR45, PCDHGB7, PLCL1, GUCY1A2, PLEKHA4, EXOSC8, SULT1E1, BEX2, PLA2G7, CNOT12, RTP4, GRN, SLC8A1
